Paper: PMC8635357
Gene lists read by software from the paper's tables and supplementary files (Rummagene). Names were converted to human gene symbols, whatever the organism studied; row order is not kept.

Column: pone.0260864.s003.xlsx-Sheet1-Supplementary_Table_1_The_differentially_expressed_mRNAs_between_radiotherapy_treated_and_non-radiotherapy_treated_glioma_patients_in_TCGA
Caption: and |log2 Fold Change| ≥ 1, and depicted in the volcano plots (Fig 1A, **S1 Table**)  The differentially expressed mRNAs between radiotherapy treated and non-radiotherapy treated glioma patients in TCGA.(XLSX)  Click here for additional data file
Genes (37): ANXA1, BRINP1, CD74, CDC20, CHGB, CHI3L1, CHI3L2, COL4A1, EMP3, EN1, FCGBP, HLA-DOA, HLA-DPA1, HLA-DPB1, HLA-DQA1, HLA-DQB1, HLA-DRA, HLA-DRB1, HLA-DRB5, HOXD8, IGFBP2, KCNIP2, LHX5, LTF, NSG2, PDPN, PRLHR, S100A4, SCRT1, SELL, SFRP2, SLN, SOCS3, SPOCD1, TIMP1, TRIM67, UBE2C
